Paper: PMC3612426
Source: Rummagene, which extracts columns of genes from supplementary tables. Genes are given as human symbols even where the study used another organism, and not in the table's order.

Column: v1.xml-Table_1-Gene
Genes (6): ADAMTS5 COL2A1 GAPDH MMP1 MMP13 MMP3
